Paper: PMC12436998 (part 5 of 6)
Source: Rummagene, which extracts columns of genes from supplementary tables. Genes are given as human symbols even where the study used another organism, and not in the table's order.

Column: GLIA-73-2167-s010.xlsx-STab11-CTRL_DEGs_AWxDS-Unnamed_7
Genes (253): ABCA1, ACADSB, ACTA2, ADGRL3, ADM, AGPAT3, AKIP1, ALDH1A2, ANGPT1, ANKRD6, ANOS1, ANXA9, AP1M2, APC2, ARHGAP10, ARHGAP15, BCL11A, BIK, BLVRB, BNC2, BNIPL, BTBD17, CACNA2D1, CACNA2D2, CACNG8, CAPN6, CCDC80, CCKBR, CCNG2, CDH1, CDH3, CDK14, CDKN1A, CEBPZ, CENPV, CGNL1, CLDN4, CLDN6, CLDN7, CNMD, CNTNAP2, CPE, CRABP2, CRMP1, CST3, CTNNA2, CXCL12, CYP2S1, DACH1, DCUN1D4, DHCR24, DHRS3, DKK1, DLX5, DLX6, DPP10, DPYSL5, DRD4, EGLN3, ELAVL2, EMX2, ENC1, EPCAM, EPHA1, ERBB3, ESRP1, FADS1, FAM20A, FASN, FBXO2, FDFT1, FGFBP3, FHOD3, FOXH1, FRAT2, GAB2, GALNT10, GATA3, GDPD2, GNB4, GNG12, GNG2, GNG4, GPC3, GRHL2, GRM3, GRM4, GSTP1, HAPLN1, HMGCR, HMGCS1, HMGN5, HPN, HRK, ID1, ID4, IDH2, IDO1, IFITM3, IFT57, IGFBP2, ILDR2, IQGAP2, IRX2, JADE2, KBTBD11, KCNH5, KCNK1, KCNK10, KCNN3, KCNQ2, KDF1, L1TD1, LARP7, LDLR, LIMCH1, LIX1, LRAT, LRRC4, LSAMP, LUZP2, MAD2L2, MAF, MAL2, MAP7, MAPK10, MARVELD3, MED14, MEIS2, MIMS2, MLPH, MMP24, MRPL48, MSMO1, MT1F, MT2A, MYLIP, MYLK, MYO3B, NAP1L3, NDRG2, NDUFAF3, NECAB1, NFIB, NIPAL3, NLGN4X, NMRK2, NNAT, NR2F1, NRG1, NRIP3, NSG1, OLFM2, OTX1, PAM, PAMR1, PCDH7, PCDH8, PDLIM1, PDPN, PEA15, PHACTR2, PHC1, PIK3R3, PIM2, PLAAT3, PLPP1, PLS3, PMP22, PNMA2, POU3F2, POU4F1, POU5F1, POU5F1B, PPM1J, PPP1R3B, PRKG1, PRSS23, PRSS8, PRTG, PTN, RAB17, RABGAP1L, RAX, RBPMS2, RCN1, ROBO3, RORA, RPL22L1, RPRM, RSPO2, RUNX1T1, RYR2, SALL3, SAMHD1, SCD, SCG3, SCG5, SCNN1A, SELENOP, SEPTIN6, SFMBT1, SLC2A3, SLC30A1, SLC35F1, SMIM10L2A, SMPDL3B, SOX3, SP5, SQLE, SREBF2, STMN2, STOX2, SYT11, SYT7, TENT5A, TENT5B, TFAP2C, TLCD3B, TLE4, TLNRD1, TMEM123, TMEM158, TMEM64, TMSB15A, TNC, TNFRSF10B, TP53INP1, TPBG, TRDN, TRIB2, TRNP1, TSPAN11, TUBA1A, TUBB2A, TUBB2B, TUBB6, TUNAR, UGP2, UGT8, USP9X, VIM, VRTN, VWCE, WASF3, WLS, YAF2, ZEB1, ZFHX4, ZNF521, ZNF664, ZNF703, ZSCAN10

Column: GLIA-73-2167-s010.xlsx-STab11-CTRL_DEGs_AWxDS-Unnamed_9
Genes (351): ABCA5, ABLIM1, ADAM12, ADAMTS18, ADAMTS20, ADM, AGBL1, AIPL1, AJUBA, ALDH2, ANKRD34B, ANKRD6, ANOS1, APC2, ARFGEF3, ARHGAP10, ARHGEF19, ARHGEF26, ARX, ATOSA, AURKC, B3GALT1, BACH2, BCL6, BCO1, BMF, BMP5, BNIPL, CA3, CACHD1, CACNG7, CACNG8, CADPS2, CAMKMT, CAPN6, CCDC191, CCL2, CD82, CDC42EP3, CDH1, CDH3, CDH4, CDH8, CDK6, CDS1, CDYL2, CEMIP2, CFAP77, CHMP4C, CHPF, CHST7, CLDN4, CLDN7, CLGN, COL2A1, COLEC12, CRB2, CTNNBIP1, CTNND2, CXCR4, CYP1B1, CYP26C1, CYP2S1, CYP46A1, DENND1A, DENND5B, DIPK1C, DKK1, DKK3, DLC1, DLL1, DLX3, DLX5, DLX6, DMBX1, DOK4, DRD4, DSP, DUSP4, DUSP6, DYNC1I1, ECEL1, EDN1, EFEMP1, EFNB1, EGLN3, EMX2, ENC1, ENPP2, EPCAM, EPHB1, ERBB4, ESRP1, ETV1, ETV4, ETV5, F2RL2, FAM107A, FBLIM1, FBN1, FERMT2, FEZF1, FEZF2, FGFR2, FILIP1, FJX1, FOXB1, FOXC1, FOXG1, FRZB, FST, FZD8, GADD45A, GALNT10, GAP43, GCNT1, GLT1D1, GPC3, GPC4, GPR160, GRAMD1B, GREM1, GRIK2, HAPLN1, HAS2, HAS3, HDAC9, HECTD2, HES5, HESX1, HLA-DQB1, HS3ST3A1, HS3ST3B1, IGFBP5, IGSF1, IGSF21, IL17RD, IL6ST, ILDR2, IRF2BPL, ITGB5, ITM2C, JAG1, KCNJ13, KCNK1, KCNK10, KCTD14, KLF7, KLHDC8A, KLHDC8B, L1TD1, LDB2, LEF1, LFNG, LHX1, LHX2, LHX9, LIM2, LIMCH1, LMO1, LMO2, LPAR1, LPL, LRAT, LRATD1, LRP2, LRRN3, LYN, LYRM9, MAB21L2, MAB21L3, MAF, MAFB, MAK, MAL2, MARVELD3, MBNL3, MCC, MECOM, MEIS1, MEST, MFAP3L, MGST3, MICAL1, MID1, MMP14, MPPED2, MSX2, MYCL, MYNN, NAV1, NBPF1, NCALD, NEGR1, NHS, NOG, NOS1AP, NOS2, NQO1, NR2F1, NR2F2, NRIP3, NRP1, NRTN, NRXN2, NRXN3, NTM, NUAK1, OLFM3, OTX1, OTX2, PALM3, PAPPA, PARP14, PAX2, PAX6, PAX7, PAX8, PBX3, PCDH11Y, PCDH8, PCDH9, PDE10A, PDLIM2, PERP, PIK3R1, PIP4P2, PKNOX2, PLAAT3, PLAGL1, PLCH1, PLP1, PLXNA4, PLXNC1, PNCK, POU3F2, POU4F1, PPP2R2B, PREX1, PRSS8, PTN, PTPRM, PTX3, QTRT1, RAB25, RARG, RBP1, RBPMS2, REC8, RHOH, RIC8B, RIMS4, RIPPLY3, RND3, ROBO3, RORB, RSPO2, S100A11, S100A6, S1PR3, SALL3, SAT1, SCARA3, SCD5, SCG3, SCUBE2, SCUBE3, SDC4, SEL1L3, SELENOP, SEMA3A, SEMA3E, SEMA6A, SERTAD4, SESN3, SEZ6, SGK1, SGSM2, SIX3, SIX6, SKIDA1, SLC2A3, SLC44A1, SLC7A11, SLC9A7, SLITRK1, SLITRK5, SMAD9, SMIM14, SORCS2, SOX1, SOX15, SOX3, SOX6, SPATS2L, SPHK1, SPRY1, SPRY2, SRGAP3, SSTR2, ST6GAL2, ST8SIA2, STAP2, STC1, STEAP2, STOX1, SULF1, SYT17, SYT7, TAGLN3, TANC1, TAP2, TAS2R4, TBC1D30, TENM4, TENT5A, TFPI, TJP2, TLE1, TMEM132C, TMEM38B, TMTC1, TNFRSF19, TNIK, TOX, TOX3, TRAF4, TRIM38, UGT8, UNC13A, UNC5D, UPP1, VAT1L, WASF3, WFIKKN1, WIPF1, WLS, WNT2B, WNT4, WNT5B, WNT7B, WSCD1, YPEL2, ZBTB16, ZBTB20, ZC3H12C, ZEB1, ZFHX3, ZIC1, ZNF385B, ZSCAN10

Column: GLIA-73-2167-s010.xlsx-STab11-CTRL_DEGs_AWxDS-Unnamed_16
Genes (350): ABCA5, ABLIM1, ADAM12, ADAMTS18, ADAMTS20, ADM, AGBL1, AIPL1, AJUBA, ALDH2, ANKRD34B, ANKRD6, ANOS1, APC2, ARFGEF3, ARHGAP10, ARHGEF19, ARHGEF26, ARX, ATOSA, AURKC, B3GALT1, BACH2, BCL6, BCO1, BMF, BMP5, BNIPL, CA3, CACHD1, CACNG7, CACNG8, CADPS2, CAMKMT, CAPN6, CCDC191, CCL2, CD82, CDC42EP3, CDH1, CDH3, CDH4, CDH8, CDK6, CDS1, CDYL2, CEMIP2, CFAP77, CHMP4C, CHPF, CHST7, CLDN4, CLDN7, CLGN, COL2A1, COLEC12, CRB2, CTNNBIP1, CTNND2, CXCR4, CYP1B1, CYP26C1, CYP2S1, CYP46A1, DENND1A, DENND5B, DIPK1C, DKK1, DKK3, DLC1, DLL1, DLX3, DLX5, DLX6, DMBX1, DOK4, DRD4, DSP, DUSP4, DUSP6, DYNC1I1, ECEL1, EDN1, EFEMP1, EFNB1, EGLN3, EMX2, ENC1, ENPP2, EPCAM, EPHB1, ERBB4, ESRP1, ETV1, ETV4, ETV5, F2RL2, FAM107A, FBLIM1, FBN1, FERMT2, FEZF1, FEZF2, FGFR2, FILIP1, FJX1, FOXB1, FOXC1, FOXG1, FRZB, FST, FZD8, GADD45A, GALNT10, GAP43, GCNT1, GLT1D1, GPC3, GPC4, GPR160, GRAMD1B, GREM1, GRIK2, HAPLN1, HAS2, HAS3, HDAC9, HECTD2, HES5, HESX1, HLA-DQB1, HS3ST3A1, HS3ST3B1, IGFBP5, IGSF1, IGSF21, IL17RD, IL6ST, ILDR2, IRF2BPL, ITGB5, ITM2C, JAG1, KCNJ13, KCNK1, KCNK10, KCTD14, KLF7, KLHDC8A, KLHDC8B, L1TD1, LDB2, LEF1, LFNG, LHX1, LHX2, LHX9, LIM2, LIMCH1, LMO1, LMO2, LPAR1, LPL, LRAT, LRATD1, LRP2, LRRN3, LYN, LYRM9, MAB21L2, MAF, MAFB, MAK, MAL2, MARVELD3, MBNL3, MCC, MECOM, MEIS1, MEST, MFAP3L, MGST3, MICAL1, MID1, MMP14, MPPED2, MSX2, MYCL, MYNN, NAV1, NBPF1, NCALD, NEGR1, NHS, NOG, NOS1AP, NOS2, NQO1, NR2F1, NR2F2, NRIP3, NRP1, NRTN, NRXN2, NRXN3, NTM, NUAK1, OLFM3, OTX1, OTX2, PALM3, PAPPA, PARP14, PAX2, PAX6, PAX7, PAX8, PBX3, PCDH11Y, PCDH8, PCDH9, PDE10A, PDLIM2, PERP, PIK3R1, PIP4P2, PKNOX2, PLAAT3, PLAGL1, PLCH1, PLP1, PLXNA4, PLXNC1, PNCK, POU3F2, POU4F1, PPP2R2B, PREX1, PRSS8, PTN, PTPRM, PTX3, QTRT1, RAB25, RARG, RBP1, RBPMS2, REC8, RHOH, RIC8B, RIMS4, RIPPLY3, RND3, ROBO3, RORB, RSPO2, S100A11, S100A6, S1PR3, SALL3, SAT1, SCARA3, SCD5, SCG3, SCUBE2, SCUBE3, SDC4, SEL1L3, SELENOP, SEMA3A, SEMA3E, SEMA6A, SERTAD4, SESN3, SEZ6, SGK1, SGSM2, SIX3, SIX6, SKIDA1, SLC2A3, SLC44A1, SLC7A11, SLC9A7, SLITRK1, SLITRK5, SMAD9, SMIM14, SORCS2, SOX1, SOX15, SOX3, SOX6, SPATS2L, SPHK1, SPRY1, SPRY2, SRGAP3, SSTR2, ST6GAL2, ST8SIA2, STAP2, STC1, STEAP2, STOX1, SULF1, SYT17, SYT7, TAGLN3, TANC1, TAP2, TAS2R4, TBC1D30, TENM4, TENT5A, TFPI, TJP2, TLE1, TMEM132C, TMEM38B, TMTC1, TNFRSF19, TNIK, TOX, TOX3, TRAF4, TRIM38, UGT8, UNC13A, UNC5D, UPP1, VAT1L, WASF3, WFIKKN1, WIPF1, WLS, WNT2B, WNT4, WNT5B, WNT7B, WSCD1, YPEL2, ZBTB16, ZBTB20, ZC3H12C, ZEB1, ZFHX3, ZIC1, ZNF385B, ZSCAN10

Column: GLIA-73-2167-s010.xlsx-STab11-CTRL_DEGs_AWxDS-Unnamed_18; GLIA-73-2167-s010.xlsx-STab11-CTRL_DEGs_AWxDS-Unnamed_25
Genes (190): ADAMTS18, AGBL1, ALDH1A1, ANGPT2, ANXA2, APLNR, ARHGAP10, ARHGAP29, ARL4A, ATF3, BARHL1, BARHL2, BCAR3, BCO1, BMP2, BMP4, C14orf132, CACHD1, CACNG7, CACNG8, CAPN6, CD82, CDH6, CDH8, CDK6, CER1, CFAP77, CLDN1, CLDN6, COL4A6, COLEC12, CPAMD8, DIPK1C, DIRAS3, DKK1, DLK1, DMRT3, DMRTA2, DOK6, DRD4, DUSP6, EDNRA, EFEMP1, ELAVL3, ELAVL4, EMX2, EOMES, EPHA7, EPHB1, ERBB4, EYA4, FAM107A, FAM181A, FEZF1, FEZF2, FGF9, FGFR2, FGFR3, FJX1, FOXA2, FOXD3, FOXE3, FOXG1, FRZB, FZD8, GAL, GALNT10, GNB4, GNG4, GPC3, GRIA1, GXYLT2, HDAC9, HES6, HEY1, HPSE2, HUNK, ID4, IER3, IGDCC3, IGFBP3, IGFBP5, JAG1, JPH4, KANK4, KLHL14, LAMP5, LEF1, LGI1, LHX1, LHX5, LMX1A, LRATD2, LRP4, LYPD1, MAF, ME3, MGST1, MID1, MIXL1, MSX1, MT1E, MT2A, MYCL, MYLIP, MYO3B, NAV3, NDRG2, NEBL, NKD1, NOS2, NPC1, NR2E1, NRG1, NRTN, NTRK3, OLFM3, ONECUT2, OTX1, P3H2, PARM1, PAX3, PAX7, PCDH8, PGM1, PHLDB2, PLA2G3, PLAGL1, POU3F2, POU3F3, POU4F1, PPP2R2B, PRSS23, PTPRM, PTX3, RAB25, RBFOX1, REV3L, RFX4, RGS5, RHOB, RHOBTB3, RNF152, RSPO1, RSPO2, RSPO3, SALL3, SAMD5, SCUBE3, SEMA3C, SEMA5A, SERPINB9, SERPINE2, SERTAD4, SETBP1, SIX3, SLIT2, SMOC1, SORCS2, SOX1, SOX10, SOX21, SP5, SPACA6, SPATS2L, SPOCK1, ST6GAL2, STMN2, TANC2, TBX3, TBXT, TENT5A, TMEM163, TMEM38B, TNFRSF19, TPBG, VAT1L, VCAM1, WASF1, WLS, WNT2B, WNT4, WNT5A, WNT7B, WNT8B, WSCD1, ZFHX3, ZFHX4, ZIC1, ZNF503

Column: GLIA-73-2167-s010.xlsx-STab11-CTRL_DEGs_AWxDS-Unnamed_27
Genes (15): ADAMTS18, CENPX, DNMT3B, DPPA4, DRD4, GRB7, LITAF, MGST1, PIM2, POU3F2, POU5F1, RIMS4, SLC29A1, SULF1, VRTN

Column: GLIA-73-2167-s010.xlsx-STab11-CTRL_DEGs_AWxDS-Unnamed_34
Genes (14): ADAMTS18, DNMT3B, DPPA4, DRD4, GRB7, LITAF, MGST1, PIM2, POU3F2, POU5F1, RIMS4, SLC29A1, SULF1, VRTN

Column: GLIA-73-2167-s010.xlsx-STab12-CTRL_AWxDS_ORA_UP-Unnamed_45
Genes (9): DNMT3B, DPPA4, GRB7, LITAF, MGST1, POU5F1, RIMS4, SLC29A1, VRTN

Column: GLIA-73-2167-s010.xlsx-STab14-AxD_DEGs_AWxDS-Unnamed_7
Genes (116): ABHD12B, ACADSB, ACOXL, ACTA1, ACTC1, ADAM23, ADM, AMPH, ARRDC3, BAMBI, BTBD17, C6orf141, CA11, CAPN6, CCDC177, CNKSR2, CNTNAP2, COL1A1, CRYM, CTNNA2, CUZD1, CYP26A1, CYP26C1, DMD, DPYSL5, EFNB2, ENC1, EPHA4, FEZ1, FEZF1, FGFBP3, FILIP1, FRZB, FZD5, GAL, GARIN1B, GDF3, GNG2, GPC3, GREB1L, GRIN2A, HESX1, HHLA1, HMGCS1, HPGD, ID1, ID4, IDH2, IGFBP2, KCNH5, KIF26A, KRCC1, LAMA1, LAMB1, LDLR, LHX2, LHX5, LMO1, LRAT, LRP2, MAPK10, MARCKS, ME3, MLLT11, MT1E, MT1F, MT1G, MT1H, MT1HL1, MT1M, MT1X, MT2A, NFIB, NIN, NKAIN3, NME4, NNAT, NR3C1, NSG1, P2RY1, PAMR1, PCDH7, PCDH8, PCSK9, PDLIM3, PKDCC, PNPLA3, PRSS23, PYDC1, RAX, RHOU, RPL22L1, RYR2, SERPINB9, SEZ6, SHISA2, SIX3, SLC30A1, SMOC1, SORBS2, SQLE, SREBF2, SSTR2, SYT11, TMSB15A, TNIK, TRPC4, TSPAN11, TTLL7, TUBA1A, TUBB6, VGF, VIM, ZBTB10, ZNF521, ZNF600

Column: GLIA-73-2167-s010.xlsx-STab14-AxD_DEGs_AWxDS-Unnamed_9
Genes (353): ABCA1, ABCA5, ABHD12B, ACTN3, ADAM12, ADAMTS18, ADAMTS20, ADM, AFF2, AGBL1, AHNAK, AIPL1, ALDH1A2, ALDH2, AMER2, ANKRD34B, ANKRD36C, ANXA1, ANXA3, ANXA9, APC2, ARHGAP18, ARHGAP29, ARK2C, ARX, ATP1A2, ATP6V0A4, B3GNT2, B3GNT7, BAMBI, BCO1, BMF, BMP4, BNIPL, BOC, BTBD17, C11orf96, C1GALT1, C6orf141, CACHD1, CAVIN1, CAVIN3, CBR1, CBX6, CCDC177, CCDC186, CCL2, CD55, CD82, CDH1, CELF5, CFAP77, CGN, CLDN10, CLDN4, CLGN, CNTNAP2, COCH, COL2A1, COLEC12, CRB2, CTNNA2, CTNND2, CTSV, CXCR4, CYP1B1, CYP26A1, CYP2R1, DACH1, DCBLD1, DCLK1, DIPK1C, DLC1, DLG2, DLK1, DLX3, DLX5, DMBX1, DNM3, DOCK9, DPYSL5, DRD4, DSP, DUSP9, EDN1, EFNA1, EFNA5, EFR3B, ELF3, EMX2, ENC1, ENPEP, ENPP2, EPAS1, EPHA4, EPHB2, EPHB6, EPN3, ERBB3, ERBB4, ERRFI1, ESRP2, EXPH5, FABP5, FADS1, FAM107A, FAM107B, FAM20A, FBN1, FEZ1, FEZF1, FEZF2, FGF9, FGFBP3, FHOD3, FILIP1, FJX1, FN1, FOXB1, FRRS1L, FRZB, FURIN, FZD2, FZD5, FZD7, GATA2, GATA3, GCNT1, GFRA1, GLI3, GOLGA8B, GPC3, GPR157, GPRC5A, GREB1L, GRHL1, GRHL2, GRHL3, GSTO1, GUCA1A, HAND1, HAPLN1, HAS2, HDAC9, HES5, HESX1, HEY2, HHLA1, HMGCS1, HMX1, HPGD, HRK, HS3ST3B1, ID1, ID2, ID3, ID4, IGFBP3, IGFBP5, IGSF21, IL6ST, ILDR2, INHBB, ISL1, JAG1, JRK, JUP, KCNJ13, KCNK10, KIF26A, KLF5, KLHDC8A, KRT18, KRT7, KRT8, LCP1, LDHA, LDLR, LFNG, LHX2, LHX5, LIM2, LIX1, LPL, LRATD1, LRIG1, MAB21L2, MAB21L3, MAFB, MAP6, MAPK10, MCOLN3, ME3, METRNL, MLPH, MORN3, MSX2, MT1E, MT1F, MT1G, MT1H, MT1X, MT2A, MYO3B, NAV2, NBEA, NCALD, NDRG2, NEDD9, NF2, NKAIN3, NLGN4X, NME4, NNAT, NOS2, NR2F1, NRIP3, NRP1, NTS, NUAK1, OAT, OTX1, OTX2, OVOL1, PAMR1, PAPPA, PCBP4, PCDH17, PCDH18, PCDH7, PCDH8, PIK3R3, PKNOX2, PKP2, PLAGL1, PLCE1, PLXNA4, PMAIP1, PNPLA3, POU3F1, POU3F2, POU4F1, PRAF2, PRSS8, PTCHD1, PTGS2, PTX3, PWWP2B, RAB31, RARRES2, RASGEF1B, RAX, REC8, RGMA, RIPOR2, ROBO2, ROBO3, RREB1, RSPO2, RSPO3, RTN1, RYR2, S100A4, S1PR3, SALL3, SAMD11, SAT1, SATB1, SCD5, SCG3, SCG5, SCUBE2, SDC4, SELENOP, SERPINB9, SFRP1, SGK1, SHISA2, SIX3, SLC15A1, SLC30A1, SLC7A2, SLC7A3, SLC7A5, SMAD7, SMAGP, SMOC1, SMTNL2, SOCS2, SOCS3, SORBS2, SORCS2, SOX1, SOX12, SOX21, SOX5, SP6, SPHK1, SPNS2, SPTSSB, SQLE, ST3GAL1, STC1, STMN2, STOM, SULF1, SYDE2, SYNJ2, SYT11, SYT17, SYT7, TACSTD2, TAGLN3, TBC1D30, TBCK, TENT5A, TFAP2A, TLCD2, TLCD3B, TMEM132C, TMEM154, TMEM45A, TMEM54, TMSB15A, TNC, TNFRSF19, TNNI3, TNNT1, TPBG, TPD52L1, TRDN, TRIML2, TSPAN11, TUBA1A, TXNIP, UGT8, UPK2, VAMP8, VASH1, VIM, WLS, WNT2B, WNT4, WNT7B, YPEL2, ZBTB16, ZDBF2, ZEB1, ZEB2, ZFP90, ZIC1, ZNF521, ZNF750

Column: GLIA-73-2167-s010.xlsx-STab14-AxD_DEGs_AWxDS-Unnamed_16
Genes (352): ABCA1, ABCA5, ABHD12B, ACTN3, ADAM12, ADAMTS18, ADAMTS20, ADM, AFF2, AGBL1, AHNAK, AIPL1, ALDH1A2, ALDH2, AMER2, ANKRD34B, ANKRD36C, ANXA1, ANXA3, ANXA9, APC2, ARHGAP18, ARHGAP29, ARK2C, ARX, ATP1A2, ATP6V0A4, B3GNT2, B3GNT7, BAMBI, BCO1, BMF, BMP4, BNIPL, BOC, BTBD17, C11orf96, C1GALT1, C6orf141, CACHD1, CAVIN1, CAVIN3, CBR1, CBX6, CCDC177, CCDC186, CCL2, CD55, CD82, CDH1, CELF5, CFAP77, CGN, CLDN10, CLDN4, CLGN, CNTNAP2, COCH, COL2A1, COLEC12, CRB2, CTNNA2, CTNND2, CTSV, CXCR4, CYP1B1, CYP26A1, CYP2R1, DACH1, DCBLD1, DCLK1, DIPK1C, DLC1, DLG2, DLK1, DLX3, DLX5, DMBX1, DNM3, DOCK9, DPYSL5, DRD4, DSP, DUSP9, EDN1, EFNA1, EFNA5, EFR3B, ELF3, EMX2, ENC1, ENPEP, ENPP2, EPAS1, EPHA4, EPHB2, EPHB6, EPN3, ERBB3, ERBB4, ERRFI1, ESRP2, EXPH5, FABP5, FADS1, FAM107A, FAM107B, FAM20A, FBN1, FEZ1, FEZF1, FEZF2, FGF9, FGFBP3, FHOD3, FILIP1, FJX1, FN1, FOXB1, FRRS1L, FRZB, FURIN, FZD2, FZD5, FZD7, GATA2, GATA3, GCNT1, GFRA1, GLI3, GOLGA8B, GPC3, GPR157, GPRC5A, GREB1L, GRHL1, GRHL2, GRHL3, GSTO1, GUCA1A, HAND1, HAPLN1, HAS2, HDAC9, HES5, HESX1, HEY2, HHLA1, HMGCS1, HMX1, HPGD, HRK, HS3ST3B1, ID1, ID2, ID3, ID4, IGFBP3, IGFBP5, IGSF21, IL6ST, ILDR2, INHBB, ISL1, JAG1, JRK, JUP, KCNJ13, KCNK10, KIF26A, KLF5, KLHDC8A, KRT18, KRT7, KRT8, LCP1, LDHA, LDLR, LFNG, LHX2, LHX5, LIM2, LIX1, LPL, LRATD1, LRIG1, MAB21L2, MAFB, MAP6, MAPK10, MCOLN3, ME3, METRNL, MLPH, MORN3, MSX2, MT1E, MT1F, MT1G, MT1H, MT1X, MT2A, MYO3B, NAV2, NBEA, NCALD, NDRG2, NEDD9, NF2, NKAIN3, NLGN4X, NME4, NNAT, NOS2, NR2F1, NRIP3, NRP1, NTS, NUAK1, OAT, OTX1, OTX2, OVOL1, PAMR1, PAPPA, PCBP4, PCDH17, PCDH18, PCDH7, PCDH8, PIK3R3, PKNOX2, PKP2, PLAGL1, PLCE1, PLXNA4, PMAIP1, PNPLA3, POU3F1, POU3F2, POU4F1, PRAF2, PRSS8, PTCHD1, PTGS2, PTX3, PWWP2B, RAB31, RARRES2, RASGEF1B, RAX, REC8, RGMA, RIPOR2, ROBO2, ROBO3, RREB1, RSPO2, RSPO3, RTN1, RYR2, S100A4, S1PR3, SALL3, SAMD11, SAT1, SATB1, SCD5, SCG3, SCG5, SCUBE2, SDC4, SELENOP, SERPINB9, SFRP1, SGK1, SHISA2, SIX3, SLC15A1, SLC30A1, SLC7A2, SLC7A3, SLC7A5, SMAD7, SMAGP, SMOC1, SMTNL2, SOCS2, SOCS3, SORBS2, SORCS2, SOX1, SOX12, SOX21, SOX5, SP6, SPHK1, SPNS2, SPTSSB, SQLE, ST3GAL1, STC1, STMN2, STOM, SULF1, SYDE2, SYNJ2, SYT11, SYT17, SYT7, TACSTD2, TAGLN3, TBC1D30, TBCK, TENT5A, TFAP2A, TLCD2, TLCD3B, TMEM132C, TMEM154, TMEM45A, TMEM54, TMSB15A, TNC, TNFRSF19, TNNI3, TNNT1, TPBG, TPD52L1, TRDN, TRIML2, TSPAN11, TUBA1A, TXNIP, UGT8, UPK2, VAMP8, VASH1, VIM, WLS, WNT2B, WNT4, WNT7B, YPEL2, ZBTB16, ZDBF2, ZEB1, ZEB2, ZFP90, ZIC1, ZNF521, ZNF750

Column: GLIA-73-2167-s010.xlsx-STab14-AxD_DEGs_AWxDS-Unnamed_18
Genes (950): AAK1, ABCA1, ABCB4, ABCG1, ABCG2, ABHD12B, ACADL, ACER3, ACKR3, ACP3, ACSF2, ACSL4, ACTN4, ADAMTS1, ADAMTS18, ADD2, ADGRG1, ADGRG6, ADGRV1, AFAP1, AFAP1L2, AFF2, AGPAT3, AGPAT5, AHDC1, AHNAK, AK4, ALAD, ALDH4A1, ALMS1, ALPK2, AMER2, AMOT, AMOTL1, AMOTL2, AMPH, ANK3, ANKH, ANKMY2, ANKRD1, ANKRD18B, ANKRD36C, ANKS1A, ANXA1, ANXA11, ANXA2, ANXA3, ANXA4, ANXA9, AP1S1, ARHGAP10, ARHGAP18, ARHGAP24, ARHGAP27, ARHGAP28, ARHGAP29, ARHGAP32, ARHGAP8, ARHGDIB, ARID3A, ARID5B, ARL4C, ARSD, ASAP1, ASS1, ATG9B, ATOSA, ATP10D, ATP1A1, ATP1A2, ATP2B1, ATP2B4, ATP2C2, ATP6V0A4, ATP6V1C2, ATP6V1H, ATP7B, B3GAT2, B4GALT1, BAG3, BAMBI, BCAM, BCAR1, BCL6, BIK, BIN1, BMERB1, BMF, BMP4, BMPR2, BNIPL, BST2, BTBD17, BTG2, C11orf96, C1orf105, C1orf115, C2orf72, C6orf141, CA12, CA2, CA5B, CAB39L, CACNA1A, CACNA1C, CACNG4, CADM1, CALB2, CALD1, CAMK2D, CAMK2N1, CAPN2, CAPN6, CASZ1, CAVIN1, CBX6, CCBE1, CCDC120, CCDC136, CCDC181, CCDC186, CCDC3, CCDC69, CCDC71L, CCDC88A, CCKBR, CCND3, CCNG2, CCR7, CD47, CD55, CD99, CDC42EP1, CDC42SE1, CDC50A, CDC50B, CDH1, CDH2, CDH3, CDK14, CDK5R1, CDKN1C, CDX2, CEBPA, CEBPB, CEBPD, CELF5, CELSR2, CFAP91, CGA, CGN, CHMP4C, CHN2, CHPF2, CHST15, CITED2, CITED4, CLCN5, CLDN1, CLDN10, CLDN4, CLIC5, CLIP1, CLOCK, CNIH3, CNKSR2, CNTNAP2, CNTNAP3, CNTRL, COBL, COBLL1, COL12A1, COL1A1, COL3A1, COL5A1, COL5A2, COL9A1, COL9A2, COLEC12, COMT, CORO2A, CPE, CPM, CPVL, CRB2, CREB3L2, CREB5, CREG1, CRIM1, CRTC3, CSF2RA, CSRNP1, CSRP1, CTHRC1, CTNNA2, CTSH, CTSL, CTSO, CTSV, CTTNBP2, CXCL14, CXXC4, CYP11A1, CYP19A1, CYP1B1, CYP26A1, DAB2, DACH1, DACT1, DAG1, DBI, DCAF6, DCN, DCUN1D4, DEPP1, DGKH, DIO2, DKK3, DLC1, DLG2, DLGAP4, DLK1, DLX3, DLX5, DLX6, DNAJC1, DNAJC15, DNAJC6, DOCK9, DOK4, DPPA3, DPYSL3, DPYSL5, DRC11, DSC2, DSP, DUSP5, DUSP6, DUSP9, DYSF, DZIP1, EDNRB, EFHD1, EFNA1, EFNA5, EFR3B, EGFR, ELF1, ELF3, ELMO1, EMILIN2, EMP2, EMX2, ENO2, ENPEP, ENTPD4, EPAS1, EPB41L3, EPHA7, EPHB3, EPHB6, EPN3, EPSTI1, ERBB3, ERRFI1, ESRRG, ESYT2, ETV3, EXPH5, EYA1, EYA2, EZR, FADS1, FAM107B, FAM110A, FAM110B, FAM114A1, FAM131B, FAM184A, FAM20A, FAM216A, FAM227A, FAM43A, FAM89A, FBLN1, FBN1, FBN2, FDX1, FEZ2, FEZF1, FGF19, FGFBP3, FGFR3, FHDC1, FHIP2A, FILIP1, FN1, FNIP2, FOXB1, FOXO4, FOXO6, FREM1, FREM2, FRRS1L, FRZB, FSD1L, FSTL1, FURIN, FUT4, FUT8, FYB1, FZD3, FZD4, FZD5, FZD6, GAB2, GABRP, GADD45A, GADD45G, GALNT6, GALT, GARIN1B, GAS1, GAS7, GATA2, GATA3, GATA5, GCLM, GCM1, GDF15, GDF6, GGH, GLA, GLB1, GLIPR2, GLTP, GM2A, GNB2, GNPNAT1, GPR157, GPR37, GPRC5A, GPRC5C, GRB7, GREM2, GRHL1, GRHL2, GRHL3, GSDME, GSTK1, GSTM3, GSTO1, GUCY1A1, H1-3, H4C3, HAND1, HAPLN1, HDHD3, HERPUD1, HESX1, HEY1, HIC2, HID1, HLTF, HMGCS1, HMOX1, HMX1, HOPX, HOXA1, HOXB1, HOXB2, HPGD, HSPB1, HSPB8, HSPG2, ID1, ID2, ID3, ID4, IFI16, IFI6, IFITM2, IGDCC3, IGFBP3, IGFBP7, IGSF3, IL10RB, IL1R1, IL6ST, ILDR2, INHBA, IQANK1, IRX3, ISL1, ISYNA1, ITGB1, ITM2C, ITSN2, JCAD, JDP2, JUP, KALRN, KANK1, KANK4, KBTBD11, KCNJ13, KCNK1, KCNK10, KCNK12, KCNMA1, KCNN3, KCTD12, KDM6B, KIAA0040, KIAA1217, KIF13B, KIF15, KIF16B, KIF26B, KIF5A, KIF5C, KLF5, KLF6, KLF8, KRT18, KRT19, KRT23, KRT7, KRT8, LAMA5, LAMB2, LAMP2, LASP1, LATS2, LCP1, LDHA, LEFTY1, LEFTY2, LEPROT, LFNG, LGALS3, LHFPL2, LHFPL6, LHX2, LIFR, LIMA1, LIMCH1, LMNA, LMO3, LMO4, LMOD2, LNX1, LPAR4, LPGAT1, LRATD2, LRCH1, LRIG1, LRP1, LRP10, LRRC1, LRRC32, LRRC49, LRRC4C, LRRN1, LSAMP, LUM, LYN, LYPD3, LYPD6, LYPD6B, MAB21L2, MAB21L3, MAFB, MAFF, MAGED1, MAGI3, MAN1A1, MAN1A2, MANBA, MAP1A, MAP2, MAP3K5, MAP4K1, MAPK10, MARK1, MARK2, MAST4, MBNL2, MBNL3, MCAM, MDK, MED12L, MEIS1, MEIS2, METRN, METRNL, MFAP5, MGAT3, MICALL1, MIDEAS, MITF, MLPH, MME, MMP14, MOB3B, MORN3, MOSPD1, MPC2, MPP1, MPZL1, MSMO1, MSX1, MSX2, MTMR10, MTMR6, MTUS1, MTUS2, MUC15, MVD, MX1, MXD1, MXI1, MXRA5, MXRA8, MYADM, MYCL, MYEF2, MYH9, MYL12B, MYLK3, MYO3B, MYO5B, MYO6, MYOF, MYORG, NABP1, NAGK, NAV2, NAXD, NBEA, NDRG1, NDRG2, NDRG4, NECTIN1, NECTIN2, NECTIN4, NEDD9, NEFM, NEGR1, NEK5, NELL2, NET1, NETO2, NEURL1, NFIL3, NFKBIA, NHERF1, NID2, NIN, NMNAT2, NNAT, NODAL, NOG, NOVA1, NR2F1, NRG1, NRIP1, NRK, NRP1, NRXN3, NTRK2, NTS, NUDT10, NUDT4, OBSL1, OLFML3, OPHN1, OPTN, OSBPL5, OSBPL9, OTX1, OVOL1, OVOL2, P2RY6, P3H3, PALLD, PAPPA, PAPPA2, PAQR8, PARVA, PATJ, PAX6, PCDH17, PCDH7, PCDH9, PCGF3, PCLO, PDCD4, PDLIM2, PDZD2, PDZRN3, PEDS1, PEF1, PELI1, PELI3, PERP, PGCKA1, PGF, PGM2, PHACTR1, PHLDA1, PID1, PIEZO1, PIEZO2, PIF1, PITPNA, PKP2, PKP3, PLA2G2A, PLCE1, PLD3, PLEKHA6, PLEKHB1, PLEKHG4B, PLEKHG5, PLK2, PLOD2, PLXNA2, PMP22, PNMA2, PNMA8A, PNPLA3, POU3F1, POU4F1, PPARD, PPARG, PPFIBP1, PPFIBP2, PPM1L, PPP1R13B, PPP1R13L, PPP1R15A, PPP1R2, PRAG1, PRICKLE2, PRKCE, PRKCH, PRKD1, PRLR, PRR15, PRRG4, PRRT2, PRSS12, PRSS8, PRXL2A, PSD3, PSD4, PSTPIP2, PTCHD1, PTK2B, PTMS, PTPRD, PTPRF, PTPRM, PTPRS, PTPRZ1, PTS, PWWP2B, PXDC1, PXN, RAB11FIP1, RAB17, RAB25, RAB31, RALBP1, RAMP1, RAPGEF1, RARRES2, RASGEF1B, RASGRF1, RAX, RBBP8NL, RBM42, RBM47, RBMS1, RCOR1, RCOR2, REEP1, REXO2, RGL2, RGL3, RGS16, RGS5, RHOB, RHOBTB2, RHOBTB3, RHOC, RIN3, RIPOR1, RIPOR2, RIPPLY3, RNF149, RNF217, RNF43, RREB1, RSPO3, RUBCNL, RYR2, S100A11, S100A13, S100A16, S100A6, SACS, SAMD11, SAMD4A, SAP30, SAT1, SATB1, SBSPON, SCARA3, SCML4, SCUBE3, SCYL1, SDC4, SDK1, SECISBP2L, SELENOP, SELENOT, SEMA3A, SEMA3C, SEMA3D, SEMA6D, SEPTIN8, SERINC2, SERPINB9, SERTAD2, SESN3, SFRP1, SFRP2, SGK1, SGPP1, SH2D4A, SH3BGRL2, SH3BP5, SH3GLB2, SH3KBP1, SHANK2, SHB, SIAH2, SIRAL2, SIX3, SIX6, SKAP2, SLC12A2, SLC13A4, SLC15A1, SLC20A2, SLC22A23, SLC22A5, SLC2A3, SLC35D1, SLC35F2, SLC35F6, SLC37A1, SLC38A7, SLC3A2, SLC40A1, SLC41A3, SLC43A2, SLC44A2, SLC7A2, SLC7A3, SLC7A5, SLC7A8, SLC8A1, SLC9A1, SLCO2A1, SLFN5, SLIT3, SMAD6, SMAD7, SMAGP, SMARCA2, SMTNL2, SNX18, SNX2, SNX24, SOCS3, SOWAHA, SOWAHC, SOX11, SOX12, SOX7, SOX9, SP6, SPARC, SPATS2L, SPHK1, SPIN4, SPINT1, SPINT2, SPNS2, SPOPL, SPPL2A, SPRY1, SPSB1, SPSB4, SPTSSB, SQLE, SSTR2, ST14, ST3GAL1, STAP2, STARD9, STC1, STEAP3, STOM, STRA6, STS, STX2, SULF2, SVEP1, SVIL, SYDE2, SYNDIG1, SYNGR2, SYNJ2, SYT1, SYT11, SYT7, SYTL2, TACC1, TACSTD2, TAGLN2, TANC1, TANC2, TAX1BP3, TBC1D1, TBX2, TBX3, TCEAL9, TCIM, TDRP, TEAD3, TENM4, TENT5A, TES, TFAP2A, TFAP2B, TFAP2C, TFCP2L1, TFEB, TGFBI, TGM2, THBS1, THSD7A, TIMP3, TINAGL1, TINCR, TJP3, TLCD2, TLCD3B, TMBIM1, TMC5, TMC6, TMCC3, TMEM106C, TMEM132E, TMEM154, TMEM169, TMEM51, TMEM54, TMPRSS13, TMPRSS2, TMSB15A, TNFAIP3, TNFRSF19, TNFRSF1B, TNNT1, TNNT2, TNS3, TOM1L2, TOX3, TPD52L1, TPM1, TRAF4, TRIM5, TRIM55, TRIML2, TRIOBP, TRMT9B, TSC22D1, TSC22D4, TSPAN11, TSPAN15, TTYH1, TUFT1, TWIST1, TXNIP, TYRO3, UBALD2, UBASH3B, UBE2J1, UNC5C, UPK2, USP25, USP43, VAMP8, VAT1L, VCAN, VGLL1, VTCN1, WASF3, WDR35, WDR45, WDR54, WDR86, WIPF1, WIPI1, WLS, WNT4, WNT6, WSCD1, WWC3, WWTR1, XAGE2, YAP1, YIPF2, YPEL2, YPEL3, YPEL5, ZBTB16, ZBTB7C, ZDHHC5, ZEB1, ZEB2, ZFHX3, ZFHX4, ZIC1, ZIC2, ZIC5, ZNF350, ZNF440, ZNF521, ZNF552, ZNF569, ZNF703, ZNF750, ZNRF2, ZSWIM8
